Paper: PMC11780320 (part 5 of 15)
Source: Rummagene, which extracts columns of genes from supplementary tables. Genes are given as human symbols even where the study used another organism, and not in the table's order.

Column: ALZ-21-e14375-s002.xlsx-modules_BA24-M1_Mitochondrial
Genes (809): ABCA8 ABHD12 ABLIM3 ABTB3 ACAD9 ACADVL ACBD6 ACO1 ACY1 ADAM22 ADAM23 ADAP1 ADARB1 ADCY5 ADCY9 ADGRB1 ADGRB2 ADGRL1 ADI1 ADISSP ADK ADORA1 ADPRH ADRA1B ADSS2 AGPAT5 AHCYL1 AHSA1 AIFM1 AKAP1 AKAP5 AKAP9 AKR7A2 ALDH18A1 ALDH3A2 ANAPC1 ANKDD1A ANKH ANKMY2 ANKS1B ANO10 ANO3 ANO5 ANXA6 APBB1IP APLP2 APOOL ARF6 ARFGAP1 ARFIP2 ARHGAP21 ARHGEF28 ARIH2 ARL4C ARL6 ARL8B ARMH3 ASPNAT ASPRV1 ATG7 ATIC ATP1A1 ATP1A3 ATP1B1 ATP2B1 ATP5MC1 ATP5MK ATP5PB ATP5PD ATP5PF ATP6AP1 ATP6AP2 ATRNL1 AURKAIP1 AZI2 BASP1 BBOX1 BCAP29 BDH2 BLTP1 BLTP3A BLTP3B BMERB1 BNIP3 BPNT1 BSDC1 BTBD2 C17orf75 C1R C4orf33 CA4 CAB39 CACNA1B CACNG3 CADM4 CADPS2 CALCOCO1 CAMK1 CAMK2A CAMK2B CAMK2D CAMK4 CAMSAP1 CAMTA1 CAPZA1 CARM1 CASKIN1 CCDC127 CCDC186 CCDC3 CCDC90B CCNK CCT4 CCT7 CD109 CD33 CD47 CDC42BPB CDC50A CDH2 CDH4 CDH9 CDIP1 CELF2 CEMIP2 CEND1 CHCHD6 CHD5 CHD8 CHKB CHRM1 CHRM3 CISD1 CISD2 CIT CKAP4 CLGN CLPTM1L CLPX CLVS1 CNKSR2 CNOT11 CNR1 CNST CNTN3 CNTNAP2 COA1 COA5 COA7 COG1 COG3 COG5 COL4A5 COQ5 COQ8A CORO7 COX14 COX16 COX18 COX20 COX5B COX6C COX7A1 COX7A2 COX7A2L COX7B COX7C COXFA4 CPE CPLX3 CPNE7 CRLF3 CRYM CRYZ CUEDC1 CUL4A CWC15 CXADR CXCL14 CXorf38 CYB561 CYB5B CYBB CYP4X1 DAB2IP DAO DAPK1 DBT DCTN2 DCTN6 DCUN1D1 DCUN1D5 DCX DDO DDOST DDT DDX17 DERA DGKA DHX29 DHX8 DIAPH1 DIP2B DLG2 DLGAP1 DMXL1 DNAJA1 DNAJA2 DNAJA3 DNAJA4 DNAJB11 DNAJB14 DNAJB4 DNAJC19 DNAJC5 DNAL4 DOCK1 DPF1 DPP9 DPYSL4 DSTYK DYNC2H1 EBP ECH1 ECHDC1 EEIG2 EFNA1 EFNB1 EIF2S3 EIF3B EIF3C EIF3I EIF4ENIF1 EIF5 ELAPOR1 ELAPOR2 ELAVL2 ELMO2 ELMOD1 EMC4 ENPP4 ENTPD6 EPB41L1 EPG5 EPHA4 EPHA5 EPHA7 EPS8 ERC2 ERCC4 ERGIC3 ERI3 ETF1 EVI5 EXOC1 EXOSC3 EXOSC5 EXT2 FAH FAM171B FASTKD4 FBXL17 FCGR1A FGFR1OP2 FHL2 FKBP9 FLOT2 FNTB FUT9 GABRA3 GABRD GALK2 GALNT16 GCA GFPT1 GGA1 GHITM GJB6 GJC2 GLCE GLG1 GLO1 GLRA3 GNG13 GNG3 GNPAT GNPDA1 GNPTAB GOLGA2 GOLGA7B GPI GPM6B GPR107 GPR155 GPR37L1 GPRC5B GPS1 GRAMD1C GRHPR GRIA4 GRIN1 GRIN2A GRM5 GSN GSPT1 GSTP1 GTF2H2 GTPBP6 GUF1 GUK1 GUSB GYG1 HARS1 HCN1 HERC2 HINT1 HLA-DRB1 HMGCLL1 HNRNPUL1 HOOK1 HYOU1 IARS2 ICA1 ICA1L IL16 IMMT INPP5A INTS3 IQSEC3 IRF2BP1 IRGQ ISOC1 ITGB2 ITGB4 ITSN1 JAKMIP3 JMY JPH1 KALRN KBTBD3 KCNAB3 KCNB1 KCNB2 KCNC2 KCND3 KCNIP4 KCNMA1 KCNQ5 KGD4 KHDRBS2 KIAA0319L KIAA1217 KIF3A KIF3B KIF3C KIFAP3 KLK6 KYAT1 L3HYPDH LACTB2 LAMP5 LANCL1 LCMT1 LCP1 LETM1 LIPA LMBRD2 LMTK2 LPIN2 LRP11 LRP12 LRRC49 LRRC73 LRTM2 LSAMP LTN1 LY6H LYAR LYST LZIC MANBA MAOA MAP2 MAP3K13 MAPK10 MARK1 MARK4 MCF2L MCUR1 MDGA2 MFSD11 MIA2 MIA3 MICOS13 MICU1 MIMS1 MIMS2 MISO1 MKNK1 MKRN1 MKRN2 MLEC MLH1 MLLT1 MLLT11 MMRN2 MOB1B MOCS2 MOSPD2 MPI MPP3 MPP7 MRM3 MRPL1 MRPL15 MRPL2 MRPL20 MRPL30 MRPL32 MRPL39 MRPL40 MRPL41 MRPL45 MRPL47 MRPL49 MRPS10 MRPS11 MRPS2 MRPS23 MRPS35 MRPS9 MRTFB MTA2 MTARC1 MTCH2 MTERF3 MTFR1L MTG1 MTMR6 MTREX MTURN MUL1 MXRA7 MYCBP2 MYH10 MYO1B MYO5A MYT1L NADK NALCN NALF1 NARS1 NAXE NCBP1 NDUFA10 NDUFA5 NDUFA8 NDUFAB1 NDUFAF2 NDUFAF4 NDUFAF6 NDUFB11 NDUFB5 NDUFB6 NDUFB8 NDUFB9 NDUFC1 NDUFC2 NDUFS4 NDUFS6 NDUFS8 NDUFV2 NDUFV3 NENF NFXL1 NHLRC2 NIF3L1 NIPAL2 NKRF NLK NMNAT2 NNT NOTCH3 NPEPPS NPLOC4 NR2F1 NRN1 NSG1 NSG2 NT5C2 NT5C3B NT5M NUBPL NUP155 NUP54 NWD2 NXPH4 OMG OPCML OSBPL3 OSBPL8 OSCP1 OSTF1 OXA1L OXCT1 PACS2 PAK5 PAPOLA PCCB PCLO PCNT PCNX2 PCSK1 PCYT2 PDCD4 PDE4D PDHB PDHX PDK2 PDLIM4 PEX14 PEX7 PFAS PGAM1 PHC2 PHYHIPL PI16 PID1 PIGBOS1 PIGN PIN4 PKM PLA2G7 PLCL2 PLEKHA7 PLXNB3 PNMA2 PNMA8C PNP POLRMT PPAT PPP1R16B PPP1R9A PPP1R9B PRDX6 PRKAB2 PRKACB PRKAR1B PRKCE PRKDC PRKG2 PRMT3 PRPF3 PRR7 PRRT2 PRUNE1 PRXL2A PSAT1 PSD3 PSMA1 PSMB1 PSMB8 PSMF1 PSPH PTDSS1 PTGR2 PTGR3 PTPN11 PTRH2 PUM1 RAB11FIP2 RAB11FIP5 RAB24 RAB39A RAB39B RAB3A RAB4A RABGGTA RALGAPA1 RALGPS1 RAP1GAP2 RAPGEFL1 RARS2 RASA1 RASA2 RASAL2 RASGRF1 RASGRP1 RB1CC1 RBM12 RBP1 RCN1 RCN2 RDH11 RELL2 RFTN1 RFX1 RGN RGS10 RGS7 RHOBTB2 RHOT2 RIC8B RIMKLA RIPOR2 RMDN2 RNASET2 RNF175 RNF25 RNF41 RNPEP RPE RPL10A RPL13 RPL13A RPL18A RPL21 RPL27 RPL28 RPL3 RPL32 RPL37 RPL37A RPL4 RPL6 RPL7 RPRD1B RPS10 RSU1 RWDD1 RWDD4 SATB2 SC5D SCAMP1 SCAPER SCG2 SCG3 SCN1A SCN2A SDF2 SDF2L1 SDHB SEC23B SEC63 SEPHS2 SEPTIN6 SERPINB2 SETX SEZ6L2 SFXN1 SGSM3 SH3PXD2A SHANK2 SHISA9 SHMT1 SIK3 SIN3B SLC12A6 SLC16A14 SLC16A7 SLC17A6 SLC1A2 SLC1A4 SLC22A23 SLC25A10 SLC25A24 SLC25A5 SLC30A9 SLC37A4 SLC39A10 SLC39A3 SLC39A6 SLC39A9 SLC6A11 SLC6A15 SLC7A14 SLC8A1 SLC9A1 SLC9A6 SLITRK4 SLITRK5 SLK SLMAP SMCR8 SMIM20 SNRPA1 SNUPN SNX32 SOBP SPATA2 SPATA2L SPATS2L SPCS1 SPCS2 SPR SPRY4 SPTAN1 SPTB SRGN SRM SRPRB SSR1 SSX2IP STAU2 STK11 STK25 STOML2 STRN4 STX18 STX1A STX1B SUCLA2 SUSD2 SV2C SYN1 SYNE1 SYT11 SYT2 SYT4 SYT5 SYT7 TAF4 TANC1 TANGO6 TBC1D1 TBC1D13 TBC1D4 TBCB TBCC TBPL1 TCERG1 TDRKH TELO2 TESPA1 TIAL1 TIMM10 TIMM17B TIMM44 TIMM8A TIMM9 TKFC TM9SF2 TMED10 TMED2 TMEFF1 TMEM106B TMEM120B TMEM126A TMEM161B TMEM181 TMEM259 TMEM35A TMEM87B TMLHE TMUB2 TMX3 TOMM20 TOMM40 TOMM70 TPMT TPRKB TRAF3 TRAFD1 TRIO TRUB1 TXNL4A TXNRD1 UBA1 UBA6 UBE2H UBE2I UBE3B UBE4B UBLCP1 UBR1 UBXN6 UFM1 UNC13C UQCC2 UQCC6 UQCRB UQCRQ USP33 USP39 UXS1 VAMP4 VASP VCL VCPIP1 VDAC1 VDAC3 VEZT VIP VMAC VPS13A VPS41 VWA5A VWC2 WARS2 WASF2 XRCC5 YIPF1 YME1L1 ZBED8 ZBTB16 ZDHHC17 ZER1 ZFYVE1 ZNF385B

Column: ALZ-21-e14375-s002.xlsx-modules_BA24-M2_Mitochondrial
Genes (184): ABHD16A ADGRE5 AFG2A AK4 ALOX5AP ANGEL1 APC2 ARFRP1 ARHGAP12 ARL10 ARLN ARMC10 ATP2B2 ATP2B4 BIN3 BNIP3L BRINP1 BSCL2 CABLES1 CD84 CDK9 CEP120 CEP68 CIAO3 CKM CLVS2 CNBP CNOT7 COMTD1 COPS7B CPEB3 CYP7B1 DCAF10 DCTN1 DCUN1D4 DDX19A DGKD DGKZ DHX57 DMWD DNAJC10 DNAJC9 DNM1 EMC10 ENDOD1 EPHB3 ERCC8 ESS2 EXOSC1 EXOSC8 F11R FAM120B FBXW2 FGF13 FLYWCH2 FNBP1 FRMD8 FRRS1L FYCO1 GABPA GARNL3 GATB GGA2 GID8 GRK3 HARS2 HDAC4 HEXIM2 HHATL HNRNPH2 HSPA1L JAKMIP1 KCTD1 KDM2A KIRREL3 KTI12 LIN7C LPCAT4 LYRM2 MAD2L1 MEF2D MLIP MRPL10 MRPL13 MRPL27 MRPL37 MRPL46 MRPL53 MRPL57 MRPS24 MTIF3 MYO6 NHERF2 NHLRC3 NHSL3 NME2 NOP2 NPTXR NR2C2 NRGN PAK4 PANK2 PBDC1 PCDH10 PCDHAC2 PDZRN3 PEX3 PHF5A PI4K2A PIGT PIK3CA PITPNC1 PLPP1 PLPPR4 PLXNB2 PMVK PNMA6A POFUT4 POLR2I PPP1R3F PRRC1 PRRT1 PSMD14 PTPA RAP1GAP RASSF5 RBBP7 RBM15 RER1 RICTOR RIPK2 RNF213 RNPS1 RPRD2 RPS23 RTL8C SCAMP2 SEC14L5 SEC23IP SELENOF SENP2 SH2D3C SLC1A1 SLC25A32 SLC25A46 SLC2A6 SLC4A4 SMARCA1 SNX8 SPINT2 SRSF7 SSC5D SSRP1 ST6GAL2 STAT5A SYNGAP1 SYNGR2 TAP2 TBC1D10A TBC1D8 TCF4 TEFM TMEM11 TNRC6C TRAPPC1 TSLIG1 TSPAN3 TTPAL UBAC2 UBE2G2 USP15 UTP14A VLDLR VPS28 WDR33 WTAP WWOX YJU2 ZC3H4 ZMYM3 ZNF185 ZNF318 ZNF512B ZSCAN18

Column: ALZ-21-e14375-s002.xlsx-modules_BA24-M3_Unknown
Genes (172): ABCB1 ANKRD40 ANKS1A ANP32B ARC ARHGEF17 ARPC5L ATN1 ATXN1L ATXN2L BCAR3 BTN3A3 C1QB CA14 CACNG7 CANT1 CASC3 CASP6 CCDC28B CDH1 CLCN7 COASY COPZ1 COX11 CPNE1 CTIF DDX20 DENND3 DIABLO DKC1 DNMT1 ECHDC2 EIF2B4 ELMOD2 EPS8L2 FBXO30 FBXO40 GEMIN4 GOLM2 GSDMD GTF2E1 HACD3 HECTD3 HIP1R HIVEP2 HNRNPH1 IFI30 IFT122 IFT80 IKBIP ILKAP INTS1 IPO8 IRAK1 JAKMIP1 JCAD KCTD15 KLHL2 KLHL36 LAMTOR1 LILRB4 LRRFIP2 LRRN1 LTAP1 MAP4K5 MBOAT2 MCF2L2 MCM4 MED22 MGME1 MLF1 MME MMGT1 MMP14 MOG MRPL42 MRPL50 MSRB3 NAA16 NAT14 NBEAL1 NEK6 NFKBIA NMD3 NOC4L NOP14 NOS1AP NUMA1 NUP107 NUP133 NXPH3 PCID2 PDLIM5 PFKFB2 PHKA1 PHKA2 PIGU PLGRKT PNPLA8 PODXL POGLUT1 PPM1J PPP1R13B PRKD2 PTPRO PWP1 PYCR1 R3HDM2 RAB26 RAB2B RAB3IL1 RAB3IP RABL3 RADIL RAPGEF1 RCBTB1 RFTN2 RNF11 RNF130 RPGR RPN2 RRAGD RRM2B RRP9 S100A12 SCARB2 SCRIB SEMA4C SFSWAP SIL1 SLC23A2 SMARCAD1 SMS SPRYD3 SRA1 SRP68 STRIP1 SYNJ2BP TANK TFB1M TFE3 THEMIS THOC5 TIMM8B TIMMDC1 TLK2 TMEM132C TMEM263 TMEM9 TNFRSF21 TNK2 TOR1A TRAPPC4 TRIM16 TRIM33 TRMT1L TSC22D1 TSR1 TTBK1 TTC33 UBL7 UGP2 UNC93B1 USP6NL VWA1 WAC WDR12 WWP1 XPO5 ZCCHC3 ZFAND1 ZFYVE28

Column: ALZ-21-e14375-s002.xlsx-modules_BA24-M4_Proteasome_complex
Genes (805): AAGAB AAR2 AASDHPPT ABCA7 ABCF2 ABI1 ABI2 ACAA1 ACAD11 ACAN ACHE ACOT1 ACOT8 ACP2 ACSS1 ACSS2 ACSS3 ACTB ACTL6A ACTR2 ACY3 ADAM15 ADCY7 ADCYAP1 ADD1 ADGRA1 ADO ADPRHL1 AGAP1 AGAP3 AGL AGPS AGRN AGTPBP1 AGTRAP AIFM3 AKAP13 AKR7A3 AKT1S1 ALAD ALDH16A1 ALDH1L2 ALDH4A1 ALG14 ALKBH4 AMDHD2 AMPH AMZ2 ANK3 ANPEP ANTXR1 ANXA5 ANXA7 AP1B1 AP1G1 AP1M1 AP1S1 AP3S1 APOA4 APOC3 APPBP2 APPL1 ARCN1 ARFGAP2 ARFIP1 ARHGEF37 ARHGEF6 ARIH1 ARPC4 ARPP21 ARR3 ARRB1 ARSA ARVCF ASCC2 ASMTL ASPSCR1 ATM ATP12A ATP13A4 ATP5IF1 ATP5ME ATP6V1B1 ATP6V1B2 ATP6V1F ATP6V1H ATPAF2 ATXN1 AUTS2 BABAM2 BACH1 BAD BAX BCAN BCAT1 BCKDHA BCL2L1 BECN1 BIN1 BIRC2 BLOC1S1 BLOC1S3 BLVRB BOLA1 BORCS6 BORCS8 BPGM BRD9 BYSL C11orf68 C1QA C1QTNF5 C1orf50 C1orf53 C4BPA C6orf47 C8G C8orf82 C9orf40 CA8 CACHD1 CADM1 CAMKMT CAPN1 CAPN7 CAPZA2 CARMIL2 CARNS1 CARS2 CASP3 CASTOR2 CAV1 CAVIN2 CBL CBR3 CC2D1A CCDC88A CCPG1 CD276 CD59 CD63 CD74 CDC123 CDC34 CDC40 CDC42EP1 CELSR2 CEP63 CERS2 CFD CHCHD7 CHD3 CIAO2A CIAO2B CIAPIN1 CIB1 CLDN5 CLUH CMTR1 CNTN1 CNTN2 CNTNAP4 COA4 COMMD1 COMMD2 COMMD4 COPB2 COPS6 CPM CPN2 CPNE4 CPNE6 CPNE9 CPVL CRB2 CRBN CRKL CRMP1 CROCC CRTAC1 CRYGD CRYZL1 CSE1L CSF1 CSK CSPG4 CSTF2 CSTF2T CTBP1 CTBP2 CTBS CTSC CUL4B CUTC CYP4V2 DAAM1 DAZAP1 DCAF6 DCTN4 DCTPP1 DCXR DDX54 DENND4C DIP2C DLG3 DNAAF10 DNAJB2 DNAJB9 DNASE2 DNM2 DNPH1 DOC2A DOHH DPM3 DPP7 DRG2 DTNA DUSP23 DUT DVL3 DYNLT3 DYSF ECI1 EDNRA EEF1D EFNB3 EHD1 EHHADH EIF1AX EIF2B1 EIF2B3 EIF2D EIF3E EIF4A1 EIF4A2 EIF4A3 EIF4E2 EIF6 ELP5 ELP6 EML2 ENG ENTPD2 EPHB1 EPHB2 EPHX2 ERCC1 ERICH5 ERO1A ETHE1 EXOC3 EXOSC2 F2 FADD FAHD2A FAM124A FAM131B FAM168A FAM184A FAM50A FARSA FBLN2 FBXO2 FBXO22 FBXO3 FBXO4 FBXO42 FBXW9 FCGR3B FCN3 FDPS FDX2 FGF1 FGFR1 FGFR3 FILIP1L FKBP10 FKRP FMC1 FN3KRP FNIP1 FSD1 FUBP1 FUBP3 FUCA1 GAA GALE GAMT GAPDH GAREM1 GBE1 GCC1 GDPGP1 GFAP GFOD2 GGACT GGT1 GGT5 GIMAP7 GLB1 GLRX GMPPB GNAI2 GNB2 GNB4 GNG11 GNG7 GNS GOLGA3 GOLGA7 GOLIM4 GPHN GPKOW GPSM3 GRN GSK3A GSKIP GSS GSTA4 GSTM1 GSTT1 GYPC H1-0 HABP4 HAPLN2 HAPLN3 HDDC3 HDHD3 HELZ HERC4 HEXB HIKESHI HINT2 HINT3 HLA-DPA1 HLA-DRB5 HMG20A HMGA1 HNRNPA1 HNRNPC HNRNPK HRAS HS6ST3 HSD17B10 HSPBP1 HYI IBA57 IDH3B IDUA IFIT3 IFIT5 IFT172 IFT25 IFT46 IGFBP5 IGFBP6 IMMT IRF5 ISCA2 ISG15 ISOC2 ISYNA1 ITGA3 ITPA ITSN2 IVD JAKMIP2 JMJD6 JOSD2 KAT7 KATNA1 KBTBD11 KBTBD2 KCTD10 KCTD12 KCTD5 KDSR KHK KIAA1191 KIF21A KLHL4 KPNA1 KRT86 LACC1 LAGE3 LANCL3 LDB1 LGALS1 LGALS3 LGALS9 LIME1 LLGL1 LNPK LOC102724594 LRFN1 LRG1 LRRC40 LRRC59 LSM6 LYN LYZ MACIR MADD MAGI2 MAGI3 MALSU1 MAN2B2 MAN2C1 MANBAL MAP3K4 MAP6D1 MAP7 MAPK15 MAPKAPK5 MARS2 MAT2B MAVS MB21D2 MBLAC1 MCCC2 MCEE MCOLN1 MECR MED18 MED4 MED9 METTL26 MFAP3L MICAL1 MID1 MIDEAS MIEF1 MMAB MMP28 MOB4 MOG MRPL21 MRPL58 MRPS28 MSRA MT1E MT1F MT2A MTHFSD MTSS2 MUSTN1 MVB12A MVD MYEF2 MYG1 MYLK3 NAA80 NADSYN1 NAGK NAPA NAPEPLD NAPRT NAXD NCALD NCAM1 NCAN NCDN NCOA5 NDRG1 NDRG2 NDRG3 NDRG4 NECAB1 NEDD4L NEURL1 NFKBIB NHP2 NIBAN2 NICOL1 NIPSNAP3A NIT1 NME1 NOL3 NOL9 NOP16 NR2C2AP NRAS NRBP2 NRIP2 NSD3 NUBP2 NUDT14 NUDT16 NUDT18 NUDT2 NUMB NUP43 OS9 OSGEP OTUB1 OXLD1 OXR1 P2RY14 PAK3 PAN2 PAXX PBLD PCBP1 PCYT1A PDCD11 PDE4DIP PDIA6 PDLIM2 PDXK PDZD8 PEF1 PEPD PES1 PGLS PGLYRP2 PHC3 PHF21A PHF6 PHKB PHLDA3 PHYKPL PIGA PIKFYVE PITPNA PKLR PKM PLAUR PLCD1 PLCD3 PLEKHD1 PLIN3 PLLP PLOD3 PLPP3 PLTP PLXNB1 PMPCA PMPCB PMS2 POLD1 POLR2E POLR2G POLR3C PPFIA2 PPHLN1 PPIA PPIL1 PPM1H PPP1R12A PPP1R37 PPP1R3D PPP1R3E PPP2R2D PPP2R5C PPP3CB PPP4C PPP4R1 PRAG1 PRCC PRCP PRDX2 PRDX4 PREB PRKCB PRMT2 PRPF39 PRPH PRPSAP2 PRR36 PRUNE2 PRX PRXL2B PSMA5 PSMB10 PSMB3 PSMB4 PSMB5 PSMB6 PSMB9 PSMC4 PSMD3 PTBP1 PTBP3 PTK2 PTP4A2 PTPN1 PTPN14 PTPRA PTPRF PTPRS PUS1 PYCARD PYCR3 PYGB QTRT1 RAB14 RAB32 RAB4B RAB5A RAE1 RAP1B RAP1GDS1 RASAL1 RASAL3 RBM3 RBMX RBMXL1 RBP4 RBSN RBX1 RCAN2 RDH14 REEP5 RFC4 RNASE2 RNASE3 RNASEH1 RNASEH2A RNF7 RNLS RPL23 RPL38 RPS20 RPS26 RPS28 RPSA RRAS2 RTN3 RTN4RL1 RTN4RL2 RTP1 RUFY3 RXRA RXRB S100P SAMD4A SAMD9 SAR1B SASH3 SCLY SCUBE1 SDF4 SDHAF2 SDHC SEC11C SEC24B SEC24D SECISBP2 SELENOH SELENOP SENP3 SESTD1 SETD3 SFN SH2B1 SH3BGRL3 SH3BP5 SH3GLB2 SHANK2 SHISA5 SHMT2 SHPK SIAE SIN3A SIPA1 SKIC8 SLAIN2 SLC12A4 SLC12A9 SLC26A2 SLC2A8 SLC30A7 SLC38A2 SLC4A1AP SLC66A2 SMARCB1 SMIM13 SMPD1 SMU1 SNN SNRPE SNRPF SNTB1 SNTB2 SNX12 SNX2 SNX29 SOD3 SOS2 SPECC1L SPEG SPOCK3 SPPL2B SPRYD7 SQLE SRPK1 SRSF2 SSBP1 ST6GAL1 STAC2 STARD3 STARD5 STIM2 STK11IP STRIP2 STRN SUGT1 SULT4A1 SUMO1 SUPT7L SURF4 SURF6 TANGO2 TBC1D22A TBC1D22B TBXAS1 TCEAL7 TECPR2 THOP1 THTPA TJP1 TKTL2 TMCC2 TMEM115 TMEM132A TMEM186 TMEM266 TMEM63A TMEM9B TMPO TOLLIP TOM1L2 TPD52 TPP1 TPP2 TRAF2 TRAPPC2 TRAPPC2L TREX1 TRIM22 TRIM25 TRIM68 TRMT112 TRMT2A TSC22D4 TSN TSPAN14 TTC21B TTC5 TTC9C TULP4 TYMP TYROBP UBA3 UBE2A UBE2B UBE2D2 UBE2D3 UBE2V1 UBE2V2 UBE2Z UBL3 UBL4A UBP1 UBTD2 ULK2 UNC45A UNKL UROD UTS2 VCAN VIPAS39 VKORC1 VMA22 VPS26C VPS37A VPS72 VSTM2B VTI1B WASHC3 WASHC5 WDR13 WDR24 WDR43 WDR45 WIPF2 WSB2 WWC1 XAB2 XPNPEP3 XPOT XPR1 XYLB YOD1 YTHDC2 ZCCHC17 ZDHHC14 ZDHHC5 ZFAND2B ZFYVE21 ZNF428 ZNF787 ZSWIM8 ZYG11B ZZEF1

Column: ALZ-21-e14375-s002.xlsx-modules_BA24-M5_Mitochondrial
Genes (151): AADAT ACOT13 ADD1 ADGRG1 AKAP7 ALKBH6 ANG ANK2 AP2B1 APP ARFIP1 ARHGAP26 BCL2L13 BOLA3 BRINP3 BSDC1 C1QL2 C1orf21 CA7 CACNG8 CAMK2G CAPRIN2 CARTPT CASK CASKIN2 CCSAP CD209 CEP44 CHCHD4 CHGA CHGB CHRDL1 CLSTN2 CLTB COX19 CPLX2 CTHRC1 CYCS DIXDC1 DLD DNAJC6 DOC2B ECE1 EIF4G3 EMC6 EMILIN2 EXTL3 FAM114A2 FAM120C FAM135B FAM185A FAM219A FAM3C FCSK FH G3BP1 GAP43 GLUL GNA13 GNG2 GPR158 GPRASP2 GPRIN1 GTF3C1 HDHD2 HNRNPF HPCAL4 IDS IGHMBP2 ISCU LIPE MAGED1 MAP3K10 MAP4 MAP6 MBP MDH2 MDK MRPL12 MSH6 MTMR10 MYD88 NAPB NDEL1 NDUFV3 NECAP1 NKAIN3 NPC1 NRBF2 NSMAF NTN1 PACSIN1 PACSIN2 PALM PALM2AKAP2 PBXIP1 PCP4L1 PDPR PEG3 PLCB1 PLEKHO1 POLR3A PPP3CA PPP3CC PPP3R1 PRRC2B PURG PYURF RETREG2 RIMS2 SDHAF4 SEMA4A SEMA4D SEPTIN3 SEPTIN7 SGIP1 SH3GL2 SH3GL3 SLC12A7 SLC45A1 SLIT3 SLITRK1 SMAP2 SNAP91 SNCA SNRNP200 SPARC SPTLC1 SPTLC2 STRBP SYNRG TACO1 TAF12 TAF6 TCEAL5 TCEAL6 THEM4 THEMIS2 THSD7A TMEM132E TMEM233 UMPS UQCRFS1 VPS25 VSTM2A WASF1 WNK3 XPO1 XRCC6 ZBTB18 ZNF280D

Column: ALZ-21-e14375-s002.xlsx-modules_BA24-M6_Protein_synthesis
Genes (898): AAK1 ABCC9 ABCE1 ABHD10 ABHD2 ACTR2 ACTR3 ACTR5 ADAM9 ADAR ADCY8 ADD3 ADNP ADPRM AFAP1 AFTPH AHCTF1 AIFM2 AKAP11 AKAP17A AKR1C3 AKT2 ALG5 ALG8 AMOT ANKHD1 ANTXR2 AP2A1 AP2A2 AP3M1 AP4E1 APAF1 APC APOC2 AREL1 ARG2 ARHGAP10 ARHGAP24 ARHGAP29 ARHGAP31 ARHGAP5 ARHGEF1 ARHGEF26 ARMCX4 ARMCX6 ARPC1A ARRDC1 ARSB AS3MT ASAH1 ASCC3 ASPH ATAT1 ATG14 ATG4B ATL3 ATP11A ATP13A3 ATP1A2 ATP1B3 ATP5F1E ATP5MJ ATP6V1A ATP6V1D ATRX ATXN10 B4GAT1 BACC1 BAG4 BAG5 BAG6 BAP1 BAZ1B BBIP1 BBLN BBS4 BBS7 BBS9 BCAP31 BCLAF1 BET1 BLMH BNIP1 BNIP2 BOD1 BPTF BRD8 BRIX1 BRWD1 BSG C18orf32 C1GALT1 C1GALT1C1 C1QBP C2orf69 CABP1 CALR CALU CAMK2G CAMK2N1 CANX CAP1 CAV2 CC2D2A CCDC149 CCDC22 CCDC47 CCK CCN2 CCSER1 CCT3 CD248 CD274 CD46 CDC23 CDC27 CDC42BPA CDC42SE2 CDC73 CDKN2C CDS2 CEBPZ CELF1 CEP290 CERK CERS1 CFAP20 CGNL1 CGREF1 CHD1L CHD2 CHD6 CHLSN CHN2 CLCC1 CLDN10 CLIP1 CLN8 CLTB CMC1 CMC2 CNBP CNIH4 CNN3 CNPY3 CNRIP1 CNTN4 COA6 COBL COL3A1 COLEC12 COMMD5 COMMD9 COMT COP1 COPS4 COPS8 CORO1A CPSF3 CPSF4 CPT2 CRABP2 CRAT CRELD2 CRIM1 CRNKL1 CS CSNK1A1 CSPG5 CTDP1 CTDSPL CTNNAL1 CTNNB1 CTPS1 CTPS2 CTR9 CTSA CTTNBP2NL CUL5 CXCL5 CXCR4 CYBA CYFIP2 D2HGDH DAPK3 DBN1 DBNL DCAF8 DCK DDAH2 DDI2 DDR2 DDX39A DENND10 DENND11 DENND5A DHODH DHRS7 DHX15 DHX16 DHX36 DIMT1 DKK3 DLG1 DMD DNAJB12 DNAJB6 DNAJC3 DOLPP1 DRAM2 DRD1 DSG2 DTNA DUS1L DYNC2LI1 EDEM3 EEF1E1 EFCAB14 EGFR EHD3 EIF2A EIF2AK4 EIF2B2 EIF2S1 EIF3K EIF4H EIF5A EIF5A2 ELAVL1 EMILIN1 ENOX1 EP400 EPB41L1 EPB41L5 EPDR1 EPN3 EPRS1 ERBB4 ERBIN ERGIC2 ERH ERLIN1 ERLIN2 ETFRF1 ETNK1 FAABTP FAHD1 FAIM2 FAM13A FAM13C FAM234A FASN FBL FBLN1 FBXL15 FBXL18 FCGRT FECH FHL5 FICD FLAD1 FLII FMNL3 FNDC3A FOXJ3 FOXO1 FSTL5 FXYD7 G6PD GALNS GALT GAPDH GAS6 GATD1 GCC2 GCLM GIGYF1 GIMAP8 GIPC1 GJA1 GLE1 GLT8D1 GMEB2 GMPPA GNA14 GNA15 GNG5 GNG8 GNL2 GNL3 GNPTG GOLGA4 GOLGB1 GOLM1 GOPC GOT1 GPC4 GPC6 GPLD1 GPM6A GPR162 GPS2 GPT GPX1 GPX3 GRAMD2B GRPEL1 GRSF1 GTF3A GULP1 GXYLT1 H1-4 H2AC21 HADHB HBE1 HBQ1 HCCS HCN3 HEATR5B HEMK2 HGF HLA-DRA HLTF HM13 HNRNPA3 HNRNPU HNRNPUL2 HPRT1 HSD11B1 HSD17B11 HSD17B12 HSPG2 HTATSF1 HTD2 HUWE1 HVCN1 IBTK ICMT IDH2 IDNK IFI16 IFITM3 IFT140 IFT27 IFT56 IFT70A IFT74 IFT81 IGF2R IGFBP1 IKBIP IKBKB ILF2 ILK IMPACT INPP4A INTS9 IPO5 IPO7 IQGAP2 ISLR2 ITCH ITGA5 ITGA6 ITGA9 ITGAM ITPR2 JAM2 JDP2 JOSD1 JTB KANK1 KANK2 KAT14 KATNB1 KDM6A KDM8 KIAA1671 KIDINS220 KIF1B KIFBP KLHDC4 KLHL9 KMT2A KPNB1 KRI1 KRIT1 KXD1 LAMTOR5 LENG8 LIFR LIMS1 LIMS2 LNX1 LONP2 LPIN1 LRCH3 LRPAP1 LRRC20 LRRK2 LSS LUC7L LYPLAL1 LYRM7 LYSMD3 MACROH2A1 MACROH2A2 MAGED2 MAP1LC3A MAP1LC3B MAP1S MAP2K6 MAP3K7 MAP4K4 MAP9 MAPK12 MAPK3 MAPK4 MAPRE2 MAPRE3 MBIP MBNL1 MCAT MCCC1 MCTS1 MDP1 ME2 MED10 MEGF8 MEN1 METTL5 MFAP1 MFN1 MGST1 MICALL2 MICU2 MINPP1 MIOS MMP9 MOB3A MON2 MPRIP MRE11 MRI1 MRPL38 MRPL48 MRPL54 MRPL55 MRPS16 MRTFA MSMO1 MSR1 MTMR2 MTRF1L MTUS2 MXRA7 MYH9 MYL12B MYL6B N4BP2 NADK2 NAV2 NAV3 NBN NCAM1 NCKAP1 NCOR1 NCSTN NDUFB1 NECAP2 NECTIN2 NEDD4 NEK1 NELFB NELFCD NEXN NFATC2 NFIX NFKB2 NGB NHERF2 NIPSNAP1 NOAZFP NOC2L NOL11 NOP58 NOSTRIN NPM2 NPTN NR3C1 NRCAM NRG3 NSDHL NT5C NUB1 NUBP1 NUCB2 NUDT21 NUDT3 OAT ODR4 OMA1 OPLAH OPRK1 OPTN ORC4 ORMDL2 OSBP OSBPL7 OTUD5 OVCA2 P4HTM PAF1 PAFAH1B2 PALM PALM2AKAP2 PALM3 PALS1 PARD3 PARN PARP12 PARP14 PARP9 PAWR PAXBP1 PCDH17 PCDH9 PCDHB4 PCDHGA3 PCDHGA9 PCDHGB5 PCF11 PCIF1 PCM1 PCMT1 PDCD6 PDE4C PDIA3 PDP2 PDXDC1 PEAK1 PELO PET117 PEX19 PFKFB3 PFKM PGM2L1 PGP PHF14 PHIP PHYHD1 PI4KB PIEZO1 PIGG PIK3C2B PIK3CD PIK3IP1 PITPNC1 PJA1 PLA2G12A PLA2G4A PLCB3 PLCH1 PLEKHA2 PLEKHF2 PNKP POGZ POLR2A POLR2B POLR2J POP1 POTEI POTEJ PPFIA1 PPFIBP1 PPIE PPIG PPM1A PPM1E PPM1M PPP1CA PPP1CB PPP1R7 PPP2R2A PPP6R1 PRDM10 PRDX5 PRKAA1 PRKCA PRP4K PRPSAP1 PRR12 PRTN3 PSD2 PSMB2 PSMD12 PSMD4 PSMD6 PSPC1 PTGES3 PTPN13 PTPN23 PTRHD1 QNG1 RAB10 RAB12 RAB23 RAB27A RAB2A RAB5C RABGGTB RABL2A RAC1 RAD50 RAF1 RALB RANBP2 RAPGEF6 RARS1 RASA3 RAVER1 RBFOX3 RBL2 RBM10 RBM28 RBM33 RBM34 RBM5 RBMX2 RBPMS RCHY1 RDH10 RELA RELL1 RENBP REPIN1 RETREG1 REXO2 RFC1 RGMB RIPK1 RMC1 RNF157 RNF214 RNH1 RNPC3 RPIA RPL17 RPL18 RPL23A RPL35A RPL36A RPL5 RPLP2 RPS15 RPS19 RPS27 RPS27L RPS3A RPS6 RPS6KA6 RPS6KB1 RRAGA RRP8 RSL1D1 RTF2 RTRAF RUFY1 RUFY2 RWDD2A SAMD12 SARAF SCD SCD5 SCN4B SCO2 SCRN2 SCYL1 SDC2 SDC3 SDCCAG8 SDHAF3 SEC62 SEH1L SELENOW SEMA5B SEPHS1 SERINC3 SEZ6 SF3B1 SF3B3 SFXN2 SGSH SHF SHFL SIAH1 SIK2 SIKE1 SIPA1L3 SIRPA SIRT6 SLC13A4 SLC15A2 SLC16A1 SLC17A5 SLC18B1 SLC1A3 SLC20A2 SLC24A2 SLC25A1 SLC29A1 SLC29A2 SLC33A1 SLC35F6 SLC38A10 SLC38A9 SLC39A14 SLC39A7 SLC43A2 SLC7A1 SLC7A2 SLC7A5 SLC7A8 SLC8A3 SLC9B2 SLCO1C1 SLK SLMAP SLU7 SMAD2 SMAP1 SMARCAL1 SMG8 SMG9 SMIM26 SMURF2 SNU13 SNX2 SNX33 SON SORCS1 SPART SPOCK1 SRR SRSF4 SRSF6 SSH1 SSH3 SSTR2 ST3GAL4 STAT1 STAT3 STING1 STK4 STX11 STX12 STX4 SUDS3 SUFU SUGCT SUMF2 SUPT6H SYAP1 SYMPK SYS1 TAF15 TAF7 TAGLN3 TAX1BP1 TBC1D14 TBC1D2B TBC1D5 TBC1D9B TBL3 TCIRG1 TDP2 TECR TEK TESK1 TEX2 TFAM TFB2M TFCP2 TGOLN2 THADA THUMPD3 TIMM23B TJP2 TM7SF2 TM9SF3 TMCO1 TMED1 TMED3 TMEM165 TMEM192 TMEM200C TMEM41B TMEM87A TMOD1 TMOD2 TMT1B TMX1 TNIP1 TNKS TOM1 TOR1B TOX TP53BP2 TPK1 TRAF7 TRAPPC11 TRAPPC6B TRIM26 TRIM38 TRIP11 TRMT61B TRPM2 TRRAP TRUB2 TSPAN2 TSPAN5 TSPAN6 TSPAN9 TSPYL2 TSPYL4 TTLL7 TTYH2 TUBA1C TUBB3 TUBGCP5 TUT7 TYK2 U2SURP UBA7 UBAP1 UBE2J1 UBE2N UBE2Q1 UBE3A UBR7 UBXN2B UFC1 UFL1 UPF3B USE1 USP22 USP27X USP34 USP48 UTP15 UTP18 UXT VAMP8 VANGL2 VARS1 VDAC3 VMP1 VPS36 VPS39 VPS9D1 VTA1 VWA7 WAPL WASL WDR18 WDR53 WDR54 WDR59 WIZ WWC2 XAF1 XRCC1 XRN1 XXYLT1 YEATS2 YIPF3 YPEL4 YTHDF1 YY1 ZBED1 ZBTB11 ZBTB14 ZC3H11A ZCCHC24 ZFAND6 ZFP36L1 ZFPL1 ZMPSTE24 ZMYM2 ZMYM4 ZMYND11 ZNF326 ZNF451 ZNF512 ZNF592 ZNF638 ZNF800 ZNHIT3
